Paper: PMC9681858
Gene lists read by software from the paper's tables and supplementary files (Rummagene). Names were converted to human gene symbols, whatever the organism studied; row order is not kept.

Column: 41416_2022_1988_MOESM8_ESM.xlsx-Sheet1-Unnamed_2
Caption: Supplementary Table 6
Genes (102): ABR, ACOX3, ACTG2, AGXT, AKR7L, ALOX12, ALX3, AMDHD1, ARHGAP45, ARMC9, ASTL, AZU1, BRD9, C1QL4, C1orf87, CHRNG, CLDN19, CLN6, CNMD, COL9A2, CPLANE2, DES, EPHA2, EPOP, EPS8L1, FGF8, FGR, FOXJ1, FOXN1, FSIP2, FURIN, FZD1, H1-1, HAND1, IL15RA, IL16, IL25, IRF6, KCNG3, KCNH3, KCP, KRT7, L1TD1, LAD1, LAMP5, LEFTY2, M1AP, MAPK11, MGST2, MYCL, MYL9, MYO7A, NLRP6, ONECUT2, PDZK1IP1, PECAM1, PIK3R3, PIRT, PLA2G3, PLAC9, PLPPR2, PTER, PTGDR2, RAB19, RAP1GAP, RARG, RD3, RLBP1, RPS6KA4, RRAD, RTKN, SCN4A, SERPINA12, SH2B2, SHISA7, SKIDA1, SLC14A1, SLC22A23, SLC29A4, SLC34A1, SMAD3, SMTN, STX4, SYNM, SYTL3, TAGLN, TBC1D28, TBKBP1, TIE1, TINAGL1, TMC4, TMEM225B, TNFSF15, TNIP2, TRIM54, TTC22, USF3, USH1C, USP44, ZBTB45, ZNF503, ZNF648

Column: 41416_2022_1988_MOESM7_ESM.xlsx-Sheet1-Unnamed_2
Caption: Supplementary Table 5
Genes (256): ABCC9, ABI3BP, ACSF3, ADAD1, ADAM29, AFM, AGR2, AHNAK2, AIRE, ALB, ALKAL1, ALX3, ANO1, ANO9, ARAP3, ARSI, ASIC5, ASZ1, ATP10B, ATP4B, BACE2, BMP4, BMP6, BOC, BSX, BTBD17, CABS1, CAPZA3, CBFA2T3, CCDC39, CCL1, CD1A, CDC14C, CDKN1B, CEACAM18, CEACAM19, CHMP7, CHSY3, CNBD1, CNTN6, COX7B2, CPM, CPN1, CPZ, CRISP3, CYP4F2, DCAF4L2, DDX4, DDX60, DEFB114, DIP2C, DORIP1, DPRX, DTHD1, EDAR, EDDM3A, ENPP3, ERMN, F13A1, F2R, FAM149A, FAM3B, FAT1, FAT4, FCGR2A, FGA, FGB, FGF23, FGF3, FGF6, FGFRL1, FOXF2, FOXP4, GABRA6, GABRD, GALNT9, GIMAP1, GK2, GLRA3, GP6, GPR88, GRAP2, GRTP1, GUCA2B, GUCY1A1, HBD, HEYL, HMGCS2, HOMER3, HOXA5, HTN3, HTR1E, HTR1F, IFFO2, IFITM3, IFNG, IFNL2, IGSF10, IL22RA2, IL5RA, ILDR1, INTS1, IQGAP2, ITGAM, ITLN1, KCNG2, KCNH5, KRT18, KRT86, KRTAP26-1, KRTAP6-2, LAIR1, LHX1, LRRIQ4, LSP1, MAFA, MAFB, MAPK15, MBL2, MC5R, MLIP, MMP10, MMP13, MOS, MPEG1, MROH2B, MS4A13, MS4A14, MS4A3, MS4A4A, MS4A5, MS4A6A, MTNR1A, MUC6, MYH14, MYL1, NAA11, NDUFS7, NEDD9, NFATC1, NHSL1, NKAIN2, NLRP12, NLRP2, NLRP5, NPY1R, NR4A2, NR5A1, NR5A2, ODAM, OOSP2, OPLAH, OPN5, OPRK1, OR11G2, OR14A16, OR2T1, OR4D10, OR51E2, OR51I2, OR52A1, OR52B4, OR52B6, OR52D1, OR52K1, OR5AS1, OR5D16, OR5D18, OR5H15, OR5H2, OR5H6, OR8K3, OR9G4, OSBPL3, PDE6B, PDGFA, PENK, PFKL, PGK2, PIP5KL1, PLSCR2, POTEA, PRDM1, PRDM9, PRKCZ, PRKG2, PRPS1L1, RAB34, RBM46, RERGL, RETN, RHAG, RHOD, RNF166, RP1, SACK1F, SACK1H, SALL3, SCART1, SELENOP, SERPINI2, SLC11A1, SLC22A31, SLC24A4, SLC35F1, SLC4A11, SLC6A16, SLCO1B3, SLCO1C1, SPATA16, ST18, STATH, STRIT1, SULT1C2, SYT15, SYT7, TBXT, TDO2, TEX29, TEX55, TFPI, TGIF1, TINAG, TKTL2, TMC1, TMEM212, TMPRSS11B, TMPRSS11F, TMPRSS6, TNFRSF10C, TNFRSF10D, TNFSF10, TNIP3, TNS3, TRDN, TRHR, TRIM60, TRIML1, TRIML2, TRIP10, TRPC3, TRPM8, TTC23, TUBA3C, UNC13C, UTS2R, VSTM1, VWC2, WDR49, ZFP42, ZFP90, ZNF467, ZNF679, ZNF735, ZP2, ZSCAN5B

Column: 41416_2022_1988_MOESM5_ESM.xlsx-Sheet1-Unnamed_2
Caption: differences between patients whose tumours map to different clusters. As detailed in Supplementary Tables **3**  Supplementary Table 3
Genes (207): AADACL3, ABHD8, ABI3, ACTRT2, ADA2, ADAM32, ADGRB2, AGPAT2, AGXT, ALDH3B2, AMPD3, ANKDD1B, ANKS4B, APCDD1L, ARHGAP44, ARHGEF15, ARHGEF16, ARRDC2, ART3, ASCL2, ASIP, ATP1A4, BICRAL, BRINP3, BTBD17, C11orf21, C1QTNF6, C1QTNF8, CACNA1H, CCDC27, CCDC88B, CCL15, CD300C, CD300E, CD300LB, CFLAR, CMKLR2, CMYA5, COL1A1, COL1A2, COXFA4L3, CRYAA, CRYBG2, CSF2RB, CYP11B2, DAPP1, DNAH8, DNAI2, DOCK2, DRD5, EPHB4, FBXO41, FUT1, FUT6, GAB4, GASK1B, GATA5, GDF6, GIMAP6, GML, GNG11, GNG8, GPIHBP1, GPR132, GPR142, GPR153, GPRC5C, GRHL2, GRXCR2, GUCY2D, HAAO, HMSD, HS3ST6, HSD17B12, IFFO1, IFFO2, IFT27, IL17RA, IL22RA1, INSM1, IRX5, ITGBL1, KCNA1, KCNIP3, KCNQ1, KLHL36, KLK15, KRT2, KRT4, KRT6A, KRT6B, KRT76, KRT77, KRT78, KRT79, KRT85, LAMC3, LCN10, LCN9, LDLRAD2, LEMD1, LORICRIN, LSP1, LY6H, LY86, MAF, MATN4, MCAM, MEAK7, MEIS1, METRNL, MFAP5, MMEL1, MOB3B, MRM3, MRPL36, MSLN, MUC17, MUC6, NCBP3, NCCRP1, NCF4, NCR2, NEU2, NGFR, NKD2, NLRP3, NMNAT3, NOXA1, NRTN, NTN1, NTSR1, NYAP1, OR4F15, OR6C65, OR8S1, OTOS, P2RX5, P2RY6, PADI1, PADI3, PADI4, PAH, PAMR1, PCSK6, PEX10, PHF19, PIEZO1, PKP2, PLA2G2C, PLA2G2D, PLA2G2E, PLA2G2F, PLA2R1, PLD4, PLEKHG6, POU3F2, PRSS27, QTGAL, RAB38, RBBP8NL, RCVRN, RNF17, RNF186, RPN1, S100A9, SCN1B, SEZ6, SFXN3, SLC12A7, SLC1A3, SLC25A18, SLC2A5, SLC2A7, SLC6A18, SLC6A3, SLCO4A1, SNED1, SOHLH1, SPECC1, SPO11, SSTR5, STPG1, SYT8, TEDC1, TGFB2, TIE1, TMEM125, TMEM144, TMEM52, TMPRSS6, TNFRSF1A, TNNT3, TOP1MT, TP73, TRIM56, TTC34, TTLL10, UBAC1, UBL4B, UMODL1, UNC13A, VEPH1, VIPR2, VPS9D1, XCR1, ZBTB21

Column: 41416_2022_1988_MOESM6_ESM.xlsx-Sheet1-Unnamed_2
Caption: Supplementary Table 4
Genes (248): ACCS, ACTA1, ACTN3, ADGRB1, ADRA1A, AEN, AGAP2, AIPL1, AKT1, AMH, AP3D1, ARF4, ARHGEF4, ARID3A, ASCL1, ASPG, AVP, B3GNT5, BARX1, BDP1, BHLHA9, BRSK2, C12orf71, CABP4, CACNA1H, CALCR, CALHM6, CASZ1, CAVIN3, CBLN1, CBX7, CCDC68, CCNP, CHKA, CHMP6, CHRNE, CHST13, CLPSL2, COL23A1, COL9A3, CPNE7, CPQ, CSNK1G2, CTBP2, CXCR4, CYB561, CYP26C1, CYP27C1, CYTL1, DCUN1D2, DDR2, DEAF1, DERL3, DLEU7, DLL3, DLX2, DMGDH, DPYS, DUOXA1, DUSP23, DUSP6, EBF1, EBF3, EEF1D, EIF4A2, ELFN1, ENO1, EPHB4, EPPK1, ETS1, ETV3L, FBLN7, FBXO47, FCGBP, FERD3L, FGF5, FGFRL1, FLT4, FOXI2, FUBP1, GALR3, GARIN3, GBP4, GBP6, GBX2, GPR25, GPR61, GRIN2A, HEPACAM2, HHEX, HPF1, HRAS, IL17REL, INSM1, IRF5, IRX1, IRX6, ITGB2, ITGBL1, KCNA4, KCNB1, KCNG2, KCNG3, KRT12, KRT33A, KRT38, KRT40, KRTAP1-1, KRTAP1-3, KRTAP1-5, KRTAP17-1, KRTAP3-2, KRTAP4-4, KRTAP4-5, KRTAP9-4, LAT2, LCN10, LHX3, LHX8, LRRC14, LTK, LY75, METRNL, METTL13, MEX3A, MMP14, MNT, MPPED1, MRFAP1, MUC4, MUC5B, MX2, MYF5, NAPSA, NAT16, NAT2, NCAN, NEFM, NKAIN4, NKPD1, NPPA, NR1H2, NR2F2, NRBP1, NSMF, NTSR2, NUCLEOLIN, OR10AD1, OR2C3, OVOL1, PCDHB3, PCDHGA8, PCOLCE, PDE1C, PDPN, PEAR1, PHACTR1, PHF11, PLA2G4D, PLEC, POLR3H, POP1, PPRC1, PRDM1, PRDM8, PTPRS, R3HCC1, RBM15B, RBM4, RFPL1, RHPN1, RIPK4, RNF17, RNLS, RPL29, RPL3, RPS15, RPSA2, RSPH9, RTN4RL2, RUFY1, SCARB2, SCARF2, SCN1B, SELENOP, SERPINB9, SF1, SH2D4B, SHH, SHROOM1, SIX2, SKI, SLC17A6, SLC2A14, SLC3A1, SLC49A3, SLC6A18, SLC6A5, SMAD3, SMAD7, SMARCC1, SMIM15, SNAI2, SOD3, SOHLH1, SPATA18, SPATA19, SPIB, SRSF7, ST14, SYCE1, SYNE3, TBC1D16, TBX1, TERT, TET3, TFAP2B, TFAP2D, THBS2, THTPA, TM4SF18, TMEM217, TNFAIP2, TNFRSF1B, TOMM20, TRA2B, TRIM41, TRIM61, TRIM72, TSPAN4, TTLL10, U2AF2, USP36, VAX2, VCAM1, WAPL, WDR72, WFIKKN2, XRCC3, ZAP70, ZBTB16, ZC3H12D, ZDHHC19, ZMIZ2, ZMYND10, ZMYND19, ZNF536, ZNF678

Column: 41416_2022_1988_MOESM9_ESM.xlsx-Sheet1-Unnamed_2
Caption: differences between patients whose tumours map to different clusters. As detailed in Supplementary Tables 3–**7**  Supplementary Table 7
Genes (441): A2ML1, AARD, ABCA9, ABR, ACADL, ACSM1, ACTC1, ADGRE1, AGR3, AGXT2, AICDA, AKAP6, ALOX15, ALOX5, AMPD1, ANKRD55, ANKRD66, ANKUB1, APCS, APOBEC1, APOF, APP, ARGFX, ARID5A, ART3, ASB15, ATP13A5, ATP2C2, ATP5F1E, ATP6V0D2, BAMBI, BCL3, BPIFB3, BTBD2, BUB1, C1QTNF8, C1orf116, C20orf202, C4BPB, CA1, CABP5, CACNA1A, CACNG6, CAPSL, CASP14, CASR, CATSPERB, CCDC93, CCKAR, CCL11, CCL14, CCL18, CCL26, CCL28, CCL4, CD1B, CD1C, CD1E, CD33, CD3G, CD53, CD5L, CEACAM16, CEACAM20, CEACAM3, CEACAM6, CEBPE, CFAP107, CGA, CHIA, CHN1, CHORDC1, CHRM1, CHRNA2, CHST4, CIMAP3, CLC, CLDN17, CLEC12A, CLEC12B, CLEC1A, CLEC2A, CLEC4E, CLEC4G, CLEC4M, CLEC7A, CLEC9A, CLIC5, CLUH, CR2, CRIM1, CRP, CST9L, CTXN3, CXCL2, CYP2A13, CYP2B6, CYP2C9, CYP2F1, CYP3A4, CYP3A43, CYP4B1, CYP4F11, CYP4F3, CYTH2, DCD, DEFB116, DEFB118, DEFB121, DEFB128, DLG4, DMKN, DNAJC5B, DPPA3, DPRX, DSG1, EBF3, EDAR, EDDM3A, EDDM3B, EGR3, EPPIN, ERG, FABP2, FAT3, FBXW10, FCAMR, FCER1A, FCRL1, FCRL2, FCRL3, FCRLB, FFAR1, FFAR2, FGA, FGG, FLG, FLG2, FMO1, FMO2, FMO3, FPR1, FPR2, FREM2, FSCB, GALNT16, GARNL3, GCM1, GCM2, GCNT3, GHR, GIMAP5, GJB6, GLCCI1, GLYATL1, GP2, GPX6, GRAMD1B, GSDMA, GSTCD, GTSF1, HAO2, HBB, HBG2, HLA-DRB5, HPN, HRNR, HSD17B2, HSD3B1, IFITM3, IGFBPL1, IGFL1, IGFL2, IGFL4, IGLON5, IL18R1, IL18RAP, IL1RN, IL36A, IL36B, IL36G, IL36RN, IL37, IL38, IRGC, IRX4, IVL, JAML, KCNA5, KCNK2, KLK5, KLK9, KLRC1, KPLCE, KPRP, KRT24, KRT26, KRT27, KRT28, KRTAP11-1, KRTAP13-4, KRTAP19-6, KRTAP20-3, KRTAP21-1, KRTAP24-1, KRTAP8-1, KRTDAP, LACRT, LALBA, LCE1B, LCE1C, LCE2A, LCE2B, LCE2D, LCE4A, LCE6A, LDLRAD2, LELP1, LGSN, LPA, LPO, LRRTM2, LY9, MAG, MAJIN, MARCO, MAS1, MBD3L1, MEP1A, MGAT4A, MGP, MMP12, MMP20, MMP27, MNDA, MPZ, MS4A8, MUC16, MUCL1, MYH1, MYH13, MYH4, MYH8, MYT1, MYT1L, NANOG, NCOR2, NLRP2, NLRP8, NLRP9, NMS, NYAP2, OLR1, OR10A3, OR10G2, OR10G3, OR10H3, OR10H5, OR10J1, OR10P1, OR10W1, OR10X1, OR10Z1, OR11H4, OR13A1, OR1A1, OR1A2, OR1E2, OR1G1, OR1M1, OR2B2, OR2C1, OR2C3, OR2G2, OR2G3, OR2L13, OR2T6, OR2Y1, OR3A2, OR4D2, OR4D6, OR4K1, OR4N5, OR51A2, OR51A7, OR51B2, OR51E1, OR51G1, OR52A5, OR52B2, OR52K2, OR52M1, OR5B12, OR5B3, OR6B3, OR6C2, OR6C74, OR6K2, OR6K3, OR6K6, OR6N2, OR6P1, OR6S1, OR6X1, OR6Y1, OR7A5, OR7D4, OR7G1, OR7G2, OR8B12, OR8B2, OR8B4, OR8D1, OR8D2, OR8D4, OR8S1, OR9Q1, OR9Q2, OTOR, OTX2, OVGP1, P2RY6, PABPN1L, PANX3, PATE3, PCSK6, PDE4D, PDE6C, PDE6H, PF4V1, PGLYRP3, PI3, PLAC8, POU2AF2, PPBP, PRG4, PTCHD3, PTX4, PXDC1, PYHIN1, RAB20, RCVRN, RIMKLB, RIT2, RNASE10, RNASE12, RNASE9, RNF222, ROS1, RP1, RPS6KA4, RPTN, RTP5, S100A8, SAA2-SAA4, SAA4, SCART1, SCN2B, SCP2D1, SELE, SELP, SEMG2, SHE, SHROOM3, SIGLEC16, SIRPD, SIRPG, SKAP1, SLC13A5, SLC1A3, SLC22A3, SLC25A18, SLC36A2, SLC9A2, SLC9A4, SLFN14, SLN, SMCP, SMIM45, SORBS2, SPDYE4, SPINT4, SPO11, SPRR1A, SPRR1B, SPRR2D, SPRR4, SRD5A2, SULT2A1, SUN3, SUN5, SVOPL, TAAR1, TAAR6, TAAR8, TAT, TBX20, TCHHL1, TES, TFAP2D, TFEC, TLX3, TMEM174, TMEM201, TMEM202, TMEM52B, TNFRSF11B, TNFSF9, TRAF3IP2, TREM1, TREML4, TRIM69, TRIM72, TSGA13, TSHZ3, TTC34, U2AF2, UBQLN3, UCN3, UGT1A8, UGT1A9, UGT3A1, UMOD, USP43, UTRN, VN1R2, VN1R4, VNN2, WFDC12, WFDC6, WFDC9, WIPI1, WNT16, ZDHHC3, ZHX1, ZMYND10, ZNF165, ZNF479, ZNF683, ZNF716, ZSCAN10
